Gene lists read by software from the paper's tables and supplementary files (Rummagene). Names were converted to human gene symbols, whatever the organism studied; row order is not kept.

Genes (5): TRPV1, TRPV2, TRPV4, TRPV3, TRPA1
Column: TJO-10-106.nxml--Primary_antibody
Caption: was performed with the omission of the primary antibodies. Antibodies used are listed in **Table 2**  Primary antibodies used in the studyTRPV1TRPV2TRPV3TRPV4TRPA1

Paper: PMC7442101
